Paper: PMC10826082
Gene lists read by software from the paper's tables and supplementary files (Rummagene). Names were converted to human gene symbols, whatever the organism studied; row order is not kept.

Column: 11658_2024_536_MOESM2_ESM.xls-Supplementary_Table_1-id; 11658_2024_536_MOESM2_ESM.xls-Supplementary_Table_1-symbol
Genes (2390): ACBD3, SMDT1, EEA1, ZHX3, IL33, BCOR, USP22, PPARGC1B, ATPSCKMT, GTF3C4, LMBR1L, EPM2A, THBS2, TP53, CRLS1, BDH1, ATP2B4, SMIM30, C1R, DCAF12, PMVK, TNFRSF21, VPS37A, AKAP1, ADAM11, ASB11, TKT, AKAP19, METTL22, FBXW5, SLC7A5, MRPS14, COG1, PPME1, HS3ST1, DAND5, SPATC1, KGD4, ECPAS, CIAO2A, ICA1, SERPINA1, SSNA1, SLC25A36, BMP5, UPP1, MRPL45, ECE1, SSRP1, EPN3, ANKRD6, CHTOP, PTGIR, AP3S1, THBS1, MS4A6A, ZDHHC13, NELFE, SCN1B, ARHGDIA, VPS36, MCEMP1, ZDHHC23, NIPAL2, SLC38A7, TMEM47, PLA2G2A, SCN7A, SLC30A9, FAU, ANXA7, PRR13, RPL39L, ELL2, SCAP, CNOT7, OPN1SW, HRG, CLSTN3, NDUFS4, GPATCH3, CMC2, POLR3K, TP53I3, NID2, COX10, FNIP1, KBTBD6, GNL3, ACKR1, SLC25A39, ZNF609, SLC25A24, PPP1R35, COX5B, TGM5, TMEM14B, LHFPL4, LAPTM4A, GPR3, PDHX, JPH1, BAG2, DTYMK, ACVR1B, TSPAN3, SLC6A6, RTN4IP1, SQOR, CCSER2, RNF40, NANOS1, SLC38A11, SMARCC1, LDLRAD3, NOVA1, PPARG, MIMS1, GABARAPL1, THEM6, ATP5PO, PPID, NINL, TTC39A, ITGB5, MCM3AP, SAT1, GNA15, EPS15L1, RUNX1, CH25H, FHIP2B, HDAC6, HIF1A, NFASC, SLC20A2, CRLF3, LEAP2, REEP1, TNFAIP1, CD47, SERPINH1, FTH1, SLA, DCPH1, ANP32A, SP1, SLC25A30, CSRP2, BZW1, EIF4H, KLHL2, STARD13, TLN2, FHOD1, KCNJ15, TIGD7, HEXIM1, TMX4, COX7B, FAHD1, CFAP97, ACSL1, RNF19B, ADHFE1, NYNRIN, SLC7A2, ORC2, ST8SIA6, ACTC1, UGCG, TENT5C, STRBP, TMEM131, BHLHA15, XPC, FARS2, BCS1L, ADAM33, CTNNBIP1, MFAP5, AGPAT5, OXSR1, PRDX3, RARRES1, AKAP9, TNIP1, ZYX, CDC26, MCM4, CAVIN4, FUNDC1, CCDC121, UBA3, TIMP4, ADCYAP1R1, LSM8, SLC2A4, GLIS3, ASCC2, ZC3HC1, DLC1, KLHL10, MTRF1, HOMER1, NABP2, SSBP3, CDC42SE1, RPS19BP1, RTF2, P2RY14, FKBP3, LIG3, RAB20, RASGRP2, ZNF283, TIMP1, SLC41A1, MT1HL1, HVCN1, DNAJC2, ZNF354C, ERCC6L2, IFT122, LPL, RAB10, NFYC, OSBPL10, HBD, DCTN3, DLG5, SAMD4B, DROSHA, PCYOX1, CSNK2A2, EXD2, MSN, KAT6B, ADIPOR2, NPPB, CPAMD8, KIAA1958, SLC25A27, ANKRD46, RCAN2, KLC2, ELF3, GOT1, DBP, FAM50A, WTAP, DENND2A, ADAMTS1, CD59, MID1IP1, MRPL33, NTRK2, VSNL1, DGLUCY, INPP5F, YWHAH, LDLR, CTCF, KLRG1, TEAD1, KLHDC3, CCDC146, GPN3, ADD3, BLCAP, ERO1A, PRAF2, FH, RNF114, ABHD17B, PDCD11, RARA, DYNLT3, POPDC1, CACNA2D3, CLIC3, C11orf58, NAA50, ZDBF2, NSMF, AKAP13, RRAD, MTNAP1, CDH11, DDX27, DCLK2, RAB13, TIMM50, LSS, SUMO3, KHDRBS3, BHLHE40, PTCD2, CHI3L1, CSNK2B, AGO2, OXSM, MTIF2, AQP7, PABIR1, ZNF431, ST6GALNAC3, NUDT8, RTL8B, ANGPTL4, MRC1, EXOG, ZNF800, ZNF684, HPGDS, OR10H4, POLR3D, TPPP, SERPIND1, SASS6, MVP, THRA, HTATSF1, CPLX3, SETD5, CYP4F12, YIPF5, RNF169, MAPK3, IL1RAPL1, GLRX5, COX8A, CTH, SAT2, GTPBP4, ARHGAP10, COQ7, CTNNB1, MRPL58, NPPA, PNRC1, TMEM222, GIN1, CUL4A, CLEC2B, ECM2, ACAA1, PRMT5, FSD2, HIPK1, SRPK1, IRF2BPL, CHAF1A, YAE1, CTPS1, LYVE1, ANK1, COX7A2, TIMM8B, ARHGAP21, OAT, SLC25A3, STAT3, NRGN, BCL11A, ORC4, ASB12, ACOT13, COX14, SUPT3H, NDRG4, PLIN2, ANP32B, RDH10, STYX, ALDOC, NDUFA2, DDX31, MLLT6, NUCB1, PYCR2, ARHGEF12, ITSN1, AFG1L, TPCN1, RMDN3, FLOT2, ZFPM2, ASB2, VIPR1, CHD1, SLC38A10, RNF217, BCKDHB, DEPP1, TNFRSF1A, AURKA, LNPK, RPS15A, SLC71A1, TLE3, PPP2R3A, UBQLN1, SCOC, COXFA4, RCHY1, SH3RF2, ZBED5, PSMC2, CWC25, CTSH, CCDC28B, PIP5K1B, CPT2, SLC11A1, RBX1, ATP5MJ, ASB8, MT1M, WDSUB1, AK2, IL1R2, TEFM, IL33R, MRPL27, RUBCN, MAD2L2, TMBIM6, GTF2IRD1, KCNN2, NUP50, KCP, CACYBP, QPCT, TXLNA, LZTR1, HDGFL3, TMEM135, ANKRD2, DHRS11, SAP18, EIF4G3, STX11, NALF2, SLMAP, TLE5, PCNA, ARL6IP1, KLHL8, CNOT11, QDPR, SNRNP25, SIRPA, USP47, TTF2, RSBN1, TXNL1, DIAPH1, ZNF17, TAF13, GARS1, NUDCD1, COL12A1, SEMA3C, MAPKAPK2, ATP1A2, GNL2, NCOA4, OTULIN, SRGN, MXD4, TFPI, SERPINA3, CSNK1D, JMJD6, SLC16A10, FEM1A, THUMPD3, NUDT16, ANAPC11, MTHFD1L, IQSEC1, SLC36A4, PREP, SCRN3, MRPS18B, STXBP3, MDH2, PSMB7, IST1, SHOC2, NECTIN3, HIF3A, PDE10A, ZYG11B, SERPINB1, WDR43, OCIAD1, KIF3B, STEAP1, TWSG1, RBL1, LMBR1, PDIK1L, LONRF1, METTL18, MEIS1, MMP8, CD55, ABHD13, SMARCB1, COX17, MRPS16, OTUB1, HSD11B1, CACNB2, NOX4, VAMP7, LAMTOR3, ARG1, RNF14, WWOX, LPCAT1, UGDH, ZNF460, CYP1B1, PDE12, INTS10, RHOQ, NMRAL1, PCCA, CBX3, PPRC1, SPTLC1, HIC2, NDUFB8, HCCS, CANT1, GAB2, APCDD1, ZCCHC2, COX6B1, TBX3, IL1RAP, HACE1, CDK2, KCNMB2, THRB, TPRKB, YARS2, PTBP1, LIAS, ST3GAL6, DOCK3, VPS45, GCDH, HSD17B8, GABBR2, LRRC8D, SPAG9, HSD17B4, NAV1, MRPL2, ATF6, SELENOM, TMBIM1, STAM2, EFEMP1, KCTD9, KCTD10, PRRC2B, OBI1, MGAT4B, SERTM1, LMO7, TMEM182, PGAP6, PARP1, LIFR, XBP1, KLF12, NNMT, PLD6, RTN4, TXNDC9, HDAC7, TSPYL1, YIPF6, PRELID1, SNAP23, ASAP1, CFAP45, HDGF, PCMT1, SNAPIN, C6orf136, L2HGDH, NFKBIZ, PLSCR4, SHISA6, C5AR1, FXYD5, NFE2, CYB5R3, DNAJC15, SEC61A1, NUDT6, UPRT, SLC27A6, SRSF11, ACP1, EML2, GTF2I, THRSP, SCPEP1, MFSD1, EPHX1, NDUFB6, SERPINE1, H1-1, NDUFB2, GALNT2, GID8, SEC63, CMBL, CA14, MRPS10, ICAM1, P4HB, SFPQ, RHBDD2, PDK4, FSTL3, COPG1, SLC15A2, MYLK4, HM13, CDCA7L, UBE2Q1, IFIT1, SH3D19, RSPO4, CBX5, NUBPL, GOLM1, CMTR1, AHCYL1, GPR22, ZNF503, CPEB3, GPT, PROK2, LCN2, NCALD, GPR34, UQCRH, ZZZ3, CCNI, ZNF521, CYYR1, NTPCR, RAB11B, ASPH, LDHA, FKBP11, KCMF1, HLTF, ENO1, SLC18B1, ZNF605, CBLL1, GALNT11, CLCN3, ATP6AP2, SMPX, CFAP20, F13A1, TUBE1, DGAT2, TMEM203, TMEM160, SLC39A14, ATP11C, TNRC6B, KRABD4, PGS1, MRPL11, METTL3, NOC2L, ACTN1, SHISA5, IFT81, C10orf71, NKIRAS1, NNT, GNAI1, ANGPTL2, NUDT12, ASCC1, INTS7, PTCH2, GMPR, MYOC, KCNT2, ENPP1, SWAP70, SYTL3, SNRPC, RELA, SLC4A11, EFCAB12, F2RL1, NOP58, SUN2, MCUB, IFITM2, HARS2, GAB1, KLF13, NPTN, RAVER2, CNN3, KDM5B, EBF1, SIAH1, TNS3, CSF3R, PPP1R12B, ATN1, ABCC4, DFFB, PGAM2, LRRC39, PRDX5, GRK6, ATP5F1C, RPL35A, RPGR, RBP4, SMAD3, C8orf33, VMA12, ZNF384, TNFRSF11B, ZNF22, ATP5F1B, YARS1, FMOD, MED8, IRAK4, TOP2B, SRP9, TOMM34, PRICKLE1, MAP3K3, PDS5B, ATRN, ZNF326, SELL, SARAF, XPO6, ALKBH7, SMC4, SLC5A1, YEATS4, BTBD3, MPEG1, XPO5, HPCAL4, PITPNB, GATB, CAMK2A, CLASRP, FERMT2, NAGK, TSPAN6, ZNF436, TMEM184C, LMAN1L, PITPNM1, NR4A3, SMC2, ASRGL1, EFHD2, EMC6, ELOVL5, ZNF680, ACSM3, SUN1, PNPLA4, RPL15, UCHL5, TNNC1, SDAD1, TRIM8, GCNT2, CEL, HDDC3, CCDC50, PAM, ETV5, BPGM, DET1, GSTK1, JKAMP, GUCA1C, CUTC, GUCY1B1, RGS5, MAPRE2, HINT1, DVL3, MPC2, ZNF669, ACSM1, CPAP, TSFM, IL15RA, YWHAZ, RACK1, FUNDC2, HILPDA, GLT1D1, ME2, TAF10, SPG7, S100A8, UNC13B, SNRPA, TRAPPC12, ADAM19, EFEMP2, TPT1, COQ10A, MASP1, INIP, MRPS30, JPH2, PHAX, ADCY1, FBXO3, LRPPRC, LSM14B, TMED9, FDX1, APOO, SLC25A4, CISD1, TGM2, MMACHC, CD36, PTGDR2, ADPRM, AHSA1, MRPL35, CHSY1, OSGEPL1, MT1X, UBE2Q2, STRN4, ITGA11, SCN3A, ARMCX2, TACO1, GRAMD2B, KIRREL2, ZNF486, COA6, UQCRFS1, SENP8, ZNF830, METTL25, OSBPL8, FZD4, RALGAPA2, MPC1, PUS3, ATP1A1, HACL2, PPP1R13B, XIRP1, TCEANC, NOS3, RNF43, ASH2L, YIPF4, ASB10, VPS54, ISCA2, B3GALT2, RPL13, FAM180A, SIRAL1, OR51E1, PDZRN3, PPP3CB, TMED2, CYRIB, ATP9A, SYNE3, TRMT6, SFRP1, UBE2Z, PAK2, GLI3, MTF1, POLR1F, ZNF26, PCMTD2, FAM120AOS, DAP, COPE, DDX24, TMED1, NPC1L1, TMEM63C, TMEM214, ASB14, GSTO1, CUL4B, TP53INP1, PRKAR2B, LCE1F, INSYN1, TTC1, LIN52, PHKA2, NDUFS3, ENTPD6, MEAF6, DMAC1, RMND1, FARP2, FAM114A2, TRAF7, MPPED2, TSC22D1, HIRA, FCN3, LRRC42, PTPRE, PANX1, PFN1, NECTIN2, BLM, DAD1, PPARA, TBC1D14, ACAA2, IL13RA1, ZNHIT3, NMT1, BAIAP2, DPY19L2, NAT9, DAAM2, USP4, RPL22L1, UNC50, CA1, FLOT1, HINT3, RNASE6, AKT1, SARS2, IP6K2, FOSL2, IDH3B, WLS, NAB1, PIK3R1, ATP13A3, GON7, MPZL2, ZFP36L1, MRPL39, ATXN7L3B, AGTR1, DNAAF2, PCDH7, ADGRE2, TMT1A, BICRAL, MBNL3, RNF10, PLXNB2, AIG1, MRPL34, TAMALIN, PLVAP, ADGRL4, CWC15, DBT, RAB3A, AKR7A2, PAG1, PTPN13, YIPF1, LSAMP, ADSS2, LAPTM4B, PDIA5, PAIP2, KLHL38, MRPL15, ASNS, DIPK1A, AUP1, TMEM88, HAX1, AFF3, MT1H, KXD1, RCBTB2, PTRHD1, HEATR6, EVA1C, SLC41A3, NOB1, SFT2D2, EMD, PLEKHJ1, TRIM23, ZNF181, PYGM, NCK2, PABPC1, SNX13, TERF2IP, SUB1, SYNM, NREP, LMOD3, MRPL36, CFAP126, HMBOX1, PAPPA, PLEKHF2, P2RX3, RPRD2, LPIN1, MASP2, SMIM43, PCID2, NSF, FHL3, SLC38A3, PDHA1, NDUFA1, KPNA1, MTSS1, TBL1X, TSPAN12, MRPS23, SMCO1, HTR2B, ZNF385D, RRAGC, PARP2, C11orf65, ATXN7, PTPN12, ZNF850, GRB14, NOL8, KCNAB2, NDUFA8, CERK, COQ3, KCNJ8, THAP12, MEOX2, DDR2, PDP1, TMEM116, TNNC2, RALB, DGKA, DYNLT5, EEF1A1, APBB2, RPP25L, ZNF66, WBP4, CCL11, GOT2, FGFR1, FITM1, SERPINE2, ACAT1, WBP2, LANCL2, LPAR3, NDUFB3, RPS6, EGFR, SH3GL1, SH3KBP1, PDGFRL, SNX4, KRT5, C1orf115, LXN, CREB1, ASXL1, CD300LG, TMEM176A, ZNF776, GDAP2, SP4, TGIF1, TPM4, POMP, CYB5D1, BTNL9, ADGRL1, MRPS31, SRGAP3, ERP29, CUL5, IL7, RBM25, MTX2, NEK10, DICER1, AGTRAP, ANKLE2, SOD2, C1RL, GTF2A2, ARMH4, KY, MBD1, HAUS2, MT1G, RIPK2, SYNPO2L, SMG8, PTH1R, NUS1, TMEM126A, CISH, REV1, PDLIM3, ENTPD3, TTYH2, HSPA9, HNRNPA1, NOL7, NOP14, ADK, HAUS1, HRH2, LDLRAP1, SOCS3, NT5C1A, SEMA6C, SLC25A26, UGGT2, MYL9, DPM2, TFDP1, CMTM3, GREB1, CNNM2, PPBP, DHRS7C, CFL1, C1QTNF1, LYAR, ALPL, RPL3, SCMH1, MRPS7, CALHM5, SHISA9, AQP4, TINF2, NXPE3, NDUFAF4, MTARC1, OLFML2A, JAK2, YEATS2, RWDD2B, MCAM, STAU1, DUSP19, ERVMER34-1, RAMP1, COX5A, MRPL22, UBXN4, FAM114A1, COA1, PTGIS, CXCL6, CEP85L, LIN9, PDE9A, DUSP7, AIMP2, SMNDC1, APOOL, CLIC6, NUDT16L1, TMEM220, PAQR9, ACTG1, NRBF2, EIF4A2, UBE2J1, JAM2, ALDH18A1, TMEM242, LEO1, BCL6, GATA2, LIMK2, POLR2F, TMEM144, UBAC1, PRKD1, ZFP36, AGK, RHOC, SHFL, WDR77, ASF1A, AIF1L, ITPKB, TBX5, NDUFS6, RPL35, CACNA2D4, STOM, GADD45B, MCC, MTR, CDKN2C, ARRDC3, VIT, CFAP418, OSMR, GEN1, LRRC53, IFNGR1, QRSL1, RARB, SLC50A1, MSMO1, TNRC6A, TRAK2, S100P, TOMM22, OSBPL11, SDHA, TEAD3, CERS6, NDUFS2, UQCRC2, ETFDH, WDR46, FOXC2, PDE7A, NELFCD, CCNH, PARD3, KCNJ2, ABCD2, SAMD8, FDPS, TDRD1, CDON, NUDT13, FAM78B, CPM, SDHAF3, TOB1, B4GALT5, MRPL41, MAF, ADCY5, GFUS, ANXA11, TFPI2, LSM6, BEX1, FAM76B, CEMIP2, SIX4, CYTH3, RPL14, HK1, PACS1, ETFA, H3C6, NR1H2, NKPD1, PPP1R3C, COX7C, DZIP3, HAND2, GPR52, CCL2, HNRNPF, F10, FKBP8, PLSCR1, BTBD6, FNDC5, MEF2D, CP, USP54, UNC45B, PCDH12, NUDT7, ATPAF2, WDR62, CHM, THUMPD1, VPS35, BET1L, MVD, DPY19L3, STK3, CUTA, DIS3L, PTMA, SMAD2, PROX1, ADAMTS9, SLC25A11, RASSF4, RPL3L, LNX1, MRPL16, ZNF267, ARK2C, WWTR1, STARD3NL, LRRC14B, ALPK1, GNPTG, RNF146, CMC1, PUS7, NDUFA9, CDK19, FAXC, CNOT6L, ESRRA, OPA1, CMPK1, TRUB1, PTX3, IFI16, KBTBD7, NUCLEOLIN, FAM50B, PPP3CA, TFAM, FKBP1A, TOP1MT, TCEAL9, ADO, NCEH1, MKKS, RTCA, C11orf21, UTP4, PDHB, IMPDH2, DAG1, TIMM22, SERPINB8, NR1D2, CS, SCN4B, SMYD4, FAM110B, RIOK3, ZNF189, AASDHPPT, GRB10, CEBPD, EIF1AX, RPLP0, BBS10, SCD, EIF3D, PKP2, ABLIM1, MTERF2, PSMB5, ZNF814, RHOBTB2, YIPF2, RHOG, ANKRD28, PHC2, GRAMD1B, SGCD, MLYCD, MGLL, MRPL48, TMEM67, DUSP10, MRPL44, CIPC, ARF4, ADAM10, ZNF682, ENOPH1, NUP98, COQ6, CHCHD7, ATG2A, CDK12, ETS1, PTPRB, ARF1, AGL, RNF122, PLOD2, ZNF808, ZNF841, RAB35, DXO, EYA1, ASB1, EPS15, CACNB1, C11orf71, SLC25A28, CACNB3, CLTB, GLRX, DLST, CALM2, RAB31, IMPA2, PLCD3, PASK, LAMP5, FBXL12, PSMC6, RCN1, NRK, NRIP1, GRIN3A, SUCLG1, RGS9BP, MIDN, TM9SF3, SEPTIN10, FGL2, APOBEC3C, DCUN1D2, KIF5C, IL5, CCAR1, TLCD3A, MEPCE, C15orf61, ZNF180, ZNF493, BASP1, DGKD, ARL4A, PCYT1A, EPB41L2, R3HDM2, MT1A, IL1R1, TCEA1, TC2N, NUP54, FTL, METTL17, MTIF3, CEP20, AP1G2, UQCRB, SLC39A1, MT2A, IGFBP4, PABIR2, IFNGR2, DSTN, BMERB1, HLF, H3-3B, MAGEC1, SNX24, ERMP1, GJA1, DPP8, SLC29A1, G0S2, CEMIP, XK, SP100, POLD4, NDUFB5, GALR2, SPATA24, NIPSNAP2, KPNB1, CYC1, IP6K3, RIC8B, CDK17, PM20D2, SUPT7L, CHN2, NFIX, BCO2, SLC9A6, FIGN, ZPR1, CTNNA1, ZNF552, MDH1, UBA1, CRIM1, TSEN2, CEP43, AGPAT3, TOMM70, LRRC10, SLC66A3, POP4, FGF18, PKN2, MRPS25, MED11, GNB2, DENND4A, NECTIN1, IFT57, KIAA1217, EBP, MALSU1, CDKL5, S100A9, COPZ1, TCF25, SLC25A12, DPP4, EBF3, TSPAN13, PLA2G4C, TIMM44, TNIP2, RELL1, SUCLG2, MMP15, MAP3K20, SLC35F1, CDH13, MYL7, CDK2AP2, BLTP3B, TUSC3, ADCK2, MEIS3, EIF3B, PDXK, SOS2, PPIL2, TPRN, HAS1, ACVR2A, NRDE2, ZFC3H1, GRSF1, THAP6, ZDHHC9, AATF, ISCA1, MYL3, ZFX, PDE8B, ACKR4, MARF1, PCDH17, SNW1, ITM2B, QARS1, RNF207, FABP4, ZNF622, SEC24D, ASB15, YWHAQ, RNF24, SEC11A, VCL, IGSF5, MIX23, CYP20A1, IRX5, SF3B2, CARD19, RMI1, PITPNC1, GJC1, PHC3, BTAF1, MAP1B, GEMIN7, SRM, MIF, PEPD, SLC16A5, ARFGAP1, GHR, SMIM5, TWF1, SLC38A4, JUNB, RRBP1, ATP5MC1, IL4R, DLK1, RASSF8, RNF125, DCAF7, SH3GLB1, DNAAF10, SLC9B2, SMYD1, A4GALT, HYAL1, CLASP1, RPP14, NUDT9, NDUFS7, GNPAT, TERT, RBMS1, CNST, PPP4C, SEC61A2, SMTN, ATP5MG, LRRC1, SCP2, EDIL3, HEY2, NDUFAB1, PSMA2, GALM, PIGP, KIFAP3, TMED10, PHF7, UBN1, PTER, SLC2A3, ENAM, ZDHHC2, KCNB1, LGR4, CAT, FNDC3A, EFNA1, DYRK4, HEATR5B, NIF3L1, CELF2, CDR2, SLC43A2, DTWD2, RBM41, YBX3, BTG2, POLR3B, HHEX, SLC26A2, TRPC4AP, IPO4, HHATL, ACADM, ARID5A, ETV6, TMEM248, PNMA6A, SLC30A7, KSR1, IFITM3, USP3, SYT13, HCN4, SH3GLB2, KIAA1671, STK17A, SMG1, HEBP1, RPA3, OBSL1, FRMD3, SP110, LRP10, DLAT, LAMTOR5, PTGR2, SLC25A40, LTAP1, KLF16, CPSF1, CKMT2, RPS27A, SLC38A5, GNB1, CYCS, DDX23, NDUFA5, MCTP1, ZNF41, TMEM14A, PDPN, CBFB, CDC14B, PHF5A, COX4I1, RNF145, SPOP, AFG3L2, TMEM54, GOLIM4, TMEM165, FBXO40, CNTN3, DNAJC22, NCOA3, MYH7B, BRMS1, ZHX2, ENO2, ACBD5, FGF12, GLRX2, PLAGL2, SLC3A2, SHISA3, NMNAT1, SELENOF, DRAP1, NFE2L2, MT1B, MRPL47, LARP6, METAP1, ZNF770, CLASP2, KIAA0232, PPIC, ACADS, ZFP3, CFB, TUBA3E, OSBPL6, MRS2, C1orf21, GTF3C6, UQCC1, SSR2, WDR45, NRSN2, HEMGN, NDUFS8, PTK2B, MS4A3, TRIM2, DHPS, ARL8A, FRMPD4, MDC1, UQCR11, MYNN, BTG3, NDUFS1, MCCC1, DLD, MARK2, AAGAB, SLC25A6, STT3B, IL3RA, MRPL51, LAYN, PANK1, SOCS5, MT1F, SOX5, STX2, DENND5A, KCTD2, TXLNB, R3HDM4, GLYR1, MBD2, SEMA6D, GNAI3, LZIC, MRPS17, KCNAB1, FAM78A, PELI1, COQ5, IRAK1BP1, SMC5, GMDS, SNX27, GPRC5B, HAMP, STING1, EXOC6, TRAPPC13, LRBA, SBNO2, EPB41L4B, TRIM28, UBE2G2, SEMA4B, SKA2, H1-4, CCN5, EPM2AIP1, ADIPOQ, ATP1B2, HIP1, CLYBL, TMEM14C, MYH9, TIMM13, NAA20, SHC1, HOGA1, ZSWIM1, TMF1, PTPRK, PSMA6, PIKFYVE, ADH5, CEP170, ETS2, C11orf96, EPB41L1, ARPC3, IL18RAP, MEGF8, ACSS1, POLR2B, ABHD17A, RASSF5, NOLC1, STRADB, IFRD1, ZNF343, FERMT3, MCTP2, COL4A1, TOM1, CCDC68, FOXN3, ERI2, SNRPF, IRAK3, ZBTB40, DST, DOCK4, HBB, SESTD1, ITPRIP, CTSB, FZD3, CYP4B1, VCF2, GPR17, SEC24A, RBP1, FAM168B, RFTN2, DNAJC1, NOD1, SYCP3, H3-5, SGPP2, SPIN1, AQP9, SNX11, MID1, RAB1B, PRDX6, ECH1, EVI5, RPGRIP1L, NSDHL, DCTPP1, PPWD1, EI24, HMGN4, GABPB1, RGN, LCLAT1, MMP14, COPRS, MGST2, PLPP3, TEAD4, ZNF135, SSR3, EIF2AK3, RPS2, PSMD5, BRD2, PTPN4, PMP22, SLC25A33, CXCR1, IMP3, MICU1, TSPAN14, C19orf33, ZBTB43, KCNK1, TMEM179B, HIGD1B, OXNAD1, ADAM9, ATP5MC3, UBAP2L, ZNF829, ESD, COX6C, PPP1R1C, DYNC1LI1, IKBIP, TRANK1, ZNF438, GCLM, SMIM20, ANAPC15, DCTN4, AKAP6, KCNIP3, HLX, SDHAF4, FNBP1L, SUCLA2, SLN, DBI, THSD1, GNL1, RPA1, NDRG3, CMIP, S100A11, RABGAP1L, CYP1A2, POR, OXLD1, CPNE4, ADAM23, SPATS2L, UACA, RNF170, TUBA8, SYT7, SELENON, IDI2, ZNF418, STPG3, LRRN3, PELP1, ADAMTS4, ADGRG1, RAB15, NEMP1, KIAA1586, SYNE1, JAK3, NIFK, VBP1, PCDHB5, SRMS, SMURF2, CHD7, GPBAR1, ABCC5, KIAA1549, CADPS2, ACYP1, VWC2, BBLN, ATE1, PAIP2B, NDUFB9, GOLGA5, FAM217B, MBD4, AP3D1, ZNF93, SLC2A13, PRPF19, UCHL1, MGST3, TCTA, EIF1B, OTUD5, DYNC1LI2, PRDM5, BAZ2A, GTPBP8, JARID2, STAT5B, SNX9, MLF1, SIRT4, PTGFRN, FBXO7, TIMM21, KRTAP10-2, ANGPT2, PLAUR, ASAP3, HS1BP3, MYOZ2, RPS13, AIFM1, TRIM15, SERINC2, ITGA3, TMEM69, SLC2A14, EGFLAM, PXK, PPIP5K2, SNRPG, NDUFAF5, SLC41A2, ITM2A, STC1, IGSF10, ATP6V0E1, GRAMD1A, CEBPB, PXMP4, ANOS1, RBBP8, UBR3, ODC1, MTX3, CLOCK, KLHL31, ZNF148, ATP11A, ZNF383, FITM2, SDHB, PDE8A, DIP2B, FBXO34, MYC, PLEKHO2, TRMT61B, RPF1, TCF15, BICD1, PI15, LYRM7, IRF6, ZMYM3, PFKM, MTUS2, ADGRG3, MRPS28, PSMB6, ISOC1, DLL4, CALM1, SH3RF1, GAS2, KATNIP, IFITM1, GHITM, ATP5PF, MTM1, GDI1, ABCG1, RPLP1, TIFA, GSK3A, TMLHE, PIK3CG, RPL30, ENSA, TMEM74B, DECR1, RGS6, PHLDA1, BACE2, RAB5A, ADGRF5, PPP1CB, NUP188, ADORA1, KBTBD2, PPP1R3A, PXMP2, GLCE, EDNRA, PHB1, ERBIN, DDB1, PAFAH1B1, IGF1, HDHD2, EIF2B4, EYS, KIF26A, ANO5, TRABD, GPAM, UBQLN4, ACTR3, TUBA3C, YTHDF3, COLQ, C22orf15, TIMMDC1, TMEM38A, PRMT2IP, RGS7BP, DNAJA3, MFSD11, SDF2L1, AQP1, RABGGTB, TM6SF1, DKK2, ARMCX3, DEGS2, FNDC3B, NUPR1, SPRING1, ZNF233, COG4, EEPD1, CNOT12, RIC3, MLH1, TRIM27, SLC2A12, PPIF, GCA, UBE2D3, C3orf52, RUNX1T1, NPC1, ATF4, TNFRSF8, CHRM2, RORB, MRPS33, PPP1R2, GUCY1A1, PKD1L1, MLLT11, TMEM39A, IRF2, PKNOX1, KHDRBS1, RFC5, HIGD2A, NHLRC2, COMTD1, PNP, MBNL2, ECRG4, MARCHF3, GABARAPL2, ZSCAN26, RRAGD, ARFGAP3, NAMPT, DNAJC12, AGAP2, PLPP7, DDX21, CLCN4, PMPCB, MAPK1IP1L, EOGT, ATP6V1B2, PUM3, HEMK2, SELENOS, CARM1, ASB7, S100A12, RMND5A, GRAMD4, EEF2K, PRKD2, AAR2, RAPGEF6, SLC9C1, KRTAP12-3, ALOX5, ARF3, DAXX, EREG, PLCXD3, COPS9, LSM2, CASP4, NET1, HECW2, ASCC3, PTDSS1, HEXB, LYSET, MTMR12, ZNF24, HMBS, GTF2E2, ING3, CASP8AP2, IER3, SPRY1, ST6GALNAC6, CCDC125, SELENOW, CHD4, COX11, RBFOX2, SIK2, DNAJB9, ELP5, MRPS22, SUOX, CCDC97, UIMC1, UBALD2, PTPN3, RPS3A, PCP4, HES1, H2AC25, CCDC25, INSR, BTG1, GALK2, MARCHF7, GRIN2A, BLVRB, CTBP2, SUCO, SLC25A37, PPDPF, AP2M1, COA7, PRR12, PECAM1, ST3GAL3, BCL7B, RANBP9, DCUN1D5, ACACB, SNRK, SPHKAP, RADX, USP2, SRXN1, TSHZ2, NDUFC1, CLIC1, STXBP1, TIMP3, MARK3, KLHL7, DISP1, WASHC5, PDE1C, PIN4, LSMEM2, MSL1, DDO, ZNF780B, TBC1D15, PRADC1, HIVEP2, GM2A, DNAJC19, DHFR, TANK, TSGA10IP, LMBRD2, UROD, SLCO5A1, FAABTP, AVL9, SEH1L, CST7, NDUFV2, TRPS1, HMGN1, DONSON, AGFG1, TCAIM, PYGL, MRPL30, INPP5J, ARK2N, SLC29A2, STX5, ABR, EIF3M, RIPOR2, IRX3, UBE2A, PPP2R1B, SLCO2A1, CCNL1, TRUB2, TSC1, KDM1B, NBR1, FASTKD1, ATP5F1A, ABLIM2, BAZ1A, NEB, ILF3, FPR2, MS4A4A, VDAC3, NEO1, RARS2, PLN, CLEC4D, MT3, ANXA3, TK1, CD38, CD44, FHL2, NME4, XPNPEP2, PSME3IP1, TBC1D22B, SLC25A20, DNAJC28, SRPRA, MAMDC2, MED29, KDSR, CERS2, WDR3, ARL6IP5, ALOXE3, IKZF5, PTPN1, RCL1, INSIG2, VCAN, EBF2, HEXIM2, ZBTB49, TMEM43, FAM220A, SLIRP, FBXO21, SDHD, MMUT, ST3GAL5, BCL3, ITGA5, LSM3, ZNF280D, NPLOC4, SLC35A4, EIF3K, LPAR5, FBXO42, PNO1

Column: 11658_2024_536_MOESM4_ESM.xls-Supplementary_Table_3-FeatureName; 11658_2024_536_MOESM6_ESM.xls-Supplementary_Table_5-Gene
Genes (262): COX7A2, COX17, TACO1, NDUFB9, COXFA4, CAMK2A, TIMM21, TEFM, DMAC1, MALSU1, COX11, GOT2, TIMMDC1, MTIF2, MRPL44, ARMCX3, MRPS16, NUDT8, NIPSNAP2, GHITM, ATP5PF, MRPS7, MCUB, ALKBH7, MTX2, MRPL16, APOO, MCCC1, PARP1, TRMT61B, NRGN, COA7, SLC25A33, ME2, PRDX3, SLC25A39, TMLHE, ISCA1, SMIM20, MRPS10, KCNJ8, COQ7, DGAT2, NMT1, MRPL35, GCDH, NDUFA1, GTF3C4, FH, DLAT, ATP5MC1, MRPS23, COX8A, NDUFAB1, ACAT1, NDUFS4, BCKDHB, MIMS1, MPC1, CISD1, BDH1, HARS2, DLD, TRUB1, SUOX, OPA1, MIX23, MRPS17, CKMT2, DLST, GLRX2, SLIRP, QRSL1, FBXO7, GTPBP8, PDE12, SDHD, MRPS18B, MRS2, NDUFS1, HSPA9, HCCS, MRPL30, ETFA, TMEM242, C11orf65, VDAC3, SUCLA2, COX4I1, MRPL51, ETFDH, OXSM, BCS1L, NUDT6, UBA1, GATB, SQOR, CRLS1, DNAJC19, ATPAF2, LRPPRC, TSFM, NDUFA2, MICU1, MRPL58, MRPL22, DECR1, NDUFS2, MRPL33, DHFR, RPP14, SLC25A12, SLC25A3, NOL7, MRPL45, AKT1, SLC25A20, NDUFAF5, SLC25A30, CASP4, COX14, TIMM13, NUDT9, L2HGDH, FEM1A, LIAS, MAPK3, NDUFS3, GRSF1, TMEM126A, MRPL11, MRPS30, MYOC, EXD2, ATP5MC3, TMEM14C, MRPS31, ATP5F1C, ACSS1, SMDT1, QARS1, PRDX6, UQCR11, NNT, UQCC1, LYRM7, YARS2, GNPAT, MRPL34, HS1BP3, CMC2, NDUFAF4, PXMP2, TUSC3, NDUFS7, MRPS22, FARS2, FUNDC2, NDUFB8, PNPLA4, MRPL41, PDHB, ACADM, UQCRB, FDX1, PDHX, CYB5R3, PRDX5, TRUB2, TIMM44, HAX1, DBT, MRPS33, PTCD2, SLC25A37, SDHB, CWC15, MRPL2, COX6B1, NDUFB5, ATP5F1B, SLC25A6, TMEM14B, TIMM22, NDUFA9, UQCRH, NDUFS8, ECH1, MPC2, ATP5MG, MRPL39, DTYMK, NDUFB3, NDUFV2, IDH3B, SLC25A4, RTN4IP1, FAHD1, FUNDC1, CHCHD7, COX5A, KGD4, ADH5, TIMM8B, MRPS25, UQCRC2, NDUFA8, GSTK1, PLA2G2A, ATP5F1A, CS, NUBPL, SLC25A26, NDUFB6, AIFM1, DNAJA3, MARK2, COQ5, COQ6, MRPS14, CPT2, MRPL27, CYC1, COX7C, SUCLG1, MMUT, ACOT13, UQCRFS1, DNAJC15, PPIF, SDHA, ATP5PO, CYCS, SARS2, MDH2, HIGD2A, GLRX5, SLC25A40, LTAP1, TFAM, COA1, CMC1, ATP5MJ, SNAP23, PLD6, NDUFC1, NDUFB2, MRPL48, ADHFE1, COX5B, HOGA1, PIN4, SPG7, ACADS, HSD17B8, PGS1, SDHAF4, PMPCB, COX6C, COA6, NDUFS6, COQ3

Column: 11658_2024_536_MOESM5_ESM.xls-Supplementary_Table_4-Gene
Genes (13): MRPL34, PGS1, TIMMDC1, FBXO7, UBA1, MYOC, HS1BP3, GLRX2, SLC25A37, LYRM7, BCS1L, CMC1, MRPS31
